Paper: PMC12454742
Source: Rummagene, which extracts columns of genes from supplementary tables. Genes are given as human symbols even where the study used another organism, and not in the table's order.

Column: 42994_2025_202_MOESM2_ESM.xlsx-Sheet1-Gene
Genes (5): NCAPD2 NCAPD3 NCAPH PTPA RGL3
